Paper: PMC8967178 (part 2 of 3)
Source: Rummagene, which extracts columns of genes from supplementary tables. Genes are given as human symbols even where the study used another organism, and not in the table's order.

Column: Table_2.XLSX-Sheet1-ensembl_gene_id
Caption: and controls was conducted, as shown in the volcano plot of DEGs (Figure 2C, **Supplementary File 2**)  Differentially expressed genes in GSE52093  Click here for additional data file
Genes (2392): A4GALT, AAR2, AARS1, ABCA1, ABCB8, ABCC1, ABHD15, ABHD16B, ABHD17A, ABI2, ABITRAM, ABL1, ABL2, ABLIM1, ABLIM3, ABR, ABTB1, ACAN, ACKR3, ACO2, ACOT2, ACSF3, ACTB, ACTR1A, ACVR1, ACVR1B, ADAMTS1, ADAMTS15, ADAMTS2, ADAMTS4, ADAMTS8, ADAMTS9, ADAMTSL3, ADAP2, ADAR, ADARB1, ADAT3, ADCY5, ADCY6, ADCY7, ADCY9, ADCYAP1R1, ADGRA2, ADGRE5, ADGRG3, ADGRL2, ADHFE1, ADIPOR2, ADIRF, ADM, ADNP, ADO, ADPRHL1, ADRA1B, ADRA2C, AEBP1, AEBP2, AEN, AFAP1, AFF1, AFF4, AFG2A, AGAP3, AGPAT1, AGPAT5, AGT, AHDC1, AHI1, AHNAK, AHNAK2, AHR, AKAP1, AKAP11, AKAP12, AKAP13, AKAP17A, AKAP8, AKIRIN1, AKIRIN2, AKNA, ALDH1B1, ALDH3A2, ALDH3B1, ALG11, ALKBH4, ALPK3, AMBRA1, AMIGO2, AMMECR1L, AMOT, AMOTL1, ANGEL1, ANGPT2, ANGPT4, ANGPTL1, ANGPTL4, ANKFY1, ANKH, ANKHD1, ANKIB1, ANKLE2, ANKRD10, ANKRD11, ANKRD27, ANKRD40, ANKRD50, ANKRD6, ANKRD9, ANKS1A, ANLN, ANO10, ANTXR1, ANXA2, AOC3, AOPEP, AP1G1, AP3D1, AP3M2, AP3S2, AP5B1, APBA1, APBB2, APCDD1, APCDD1L, APLNR, APOBR, APOE, APOL1, APOL2, APOL3, APOL6, AQP3, AR, ARAP3, ARF6, ARFGAP1, ARFRP1, ARHGAP1, ARHGAP11A, ARHGAP23, ARHGAP24, ARHGAP25, ARHGAP32, ARHGAP35, ARHGAP6, ARHGDIA, ARHGEF10L, ARHGEF12, ARHGEF15, ARHGEF17, ARHGEF2, ARHGEF26, ARHGEF3, ARHGEF39, ARHGEF40, ARID1A, ARID1B, ARID2, ARID4B, ARID5A, ARID5B, ARIH1, ARL10, ARL14, ARL4C, ARL4D, ARMC6, ARMC7, ARMCX1, ARMCX4, ARMCX6, ARMH3, ARPC4-TTLL3, ARPIN-AP3S2, ARRB1, ARSJ, ARVCF, ASB1, ASB13, ASB16, ASB6, ASB8, ASH1L, ASXL1, ASXL2, ATF4, ATF6, ATG101, ATG2A, ATG4A, ATG4B, ATN1, ATOH8, ATP10A, ATP10D, ATP11A, ATP1B1, ATP2B4, ATP5MF-PTCD1, ATP6AP1, ATP6V0B, ATP7B, ATRIP, ATRN, ATXN1, ATXN1L, ATXN7L3B, AUTS2, AXIN1, B3GALT6, B3GNT2, B3GNT9, B4GALNT3, B4GALT2, B4GALT5, BACE1, BAHCC1, BAHD1, BAIAP2L1, BAIAP3, BAMBI, BASP1, BAZ1B, BBS5, BBX, BCAR1, BCCIP, BCL11B, BCL2, BCL2L1, BCL2L13, BCL7B, BCL7C, BCL9, BCL9L, BCORL1, BCR, BDNF, BET1L, BEX3, BHLHE40, BHLHE41, BICD1, BICD2, BICRA, BICRAL, BIN3, BIVM-ERCC5, BLOC1S3, BLOC1S4, BLTP3A, BMF, BMP1, BMP2, BMP4, BNC2, BNIP3L, BORCS6, BORCS8, BPNT2, BPTF, BRD10, BRD2, BRD3, BRD3OS, BRD8, BRI3BP, BRWD1, BSDC1, BSN, BTBD2, BTBD3, BTBD7, BTBD9, BTG1, BTN3A1, BYSL, C10orf105, C11orf24, C11orf68, C11orf86, C11orf96, C13orf46, C19orf12, C1QB, C1QC, C1QTNF1, C1QTNF5, C1R, C1RL, C1S, C1orf198, C1orf21, C1orf216, C1orf226, C2CD2, C2orf81, C3orf38, C5AR1, C6orf120, C6orf47, C6orf89, C7orf25, CA12, CABIN1, CABLES1, CACNA1A, CACNA1C, CACNA1F, CACNA1H, CALM3, CAMK2G, CAMKK1, CANT1, CAPN15, CARNS1, CARS1, CASKIN2, CASP7, CASP8AP2, CASZ1, CAVIN1, CBLL1, CBR1, CBX4, CBX6, CCAR2, CCBE1, CCDC102A, CCDC107, CCDC121, CCDC127, CCDC152, CCDC174, CCDC180, CCDC184, CCDC3, CCDC57, CCDC71, CCDC71L, CCDC8, CCDC80, CCDC85B, CCDC88B, CCDC9, CCDC92, CCDC9B, CCM2, CCN1, CCN2, CCN3, CCNL2, CCPG1, CCR1, CCR7, CD14, CD163, CD248, CD274, CD37, CD40, CD59, CD68, CD72, CD93, CD99L2, CDC42BPA, CDC42BPB, CDC42EP3, CDC42EP4, CDC50A, CDC50B, CDH11, CDK12, CDK13, CDK16, CDK9, CDKN1B, CDKN2AIP, CDKN2B, CDR2, CDR2L, CDYL, CEBPA, CEBPB, CEBPD, CEBPG, CELSR3, CENPB, CENPX, CEP170B, CEP192, CEP250, CEP295NL, CEP68, CES2, CFAP410, CGRRF1, CHAF1A, CHD2, CHD3, CHD4, CHD6, CHD9, CHERP, CHGB, CHIC1, CHMP1A, CHMP1B, CHMP6, CHPF, CHPF2, CHST1, CHST14, CHST15, CHST3, CHSY1, CHSY3, CHTOP, CIAO1, CIC, CIMAP1B, CIPC, CITED4, CKAP4, CKAP5, CLCF1, CLCN7, CLEC10A, CLEC16A, CLEC3B, CLINT1, CLIP1, CLIP2, CLMP, CLPTM1, CLU, CMC2, CMKLR1, CMTM6, CNKSR3, CNNM2, CNNM4, CNOT12, CNOT9, CNP, CNPY3, CNST, COA7, COBL, COBLL1, COG1, COIL, COL13A1, COL18A1, COL27A1, COL5A1, COL6A1, COL6A3, COL8A1, COL8A2, COLEC12, COLGALT1, CORO1B, COX7A2L, CPEB4, CPOX, CPS1, CPSF7, CPTP, CPXM2, CRACR2A, CRAMP1, CRAT, CREBBP, CREBRF, CREBZF, CRIM1, CRMP1, CRTC1, CRTC3, CRYAB, CRYBG1, CRYBG3, CSDE1, CSF1, CSK, CSNK1E, CSNK1G2, CSPG4, CSRNP1, CSTF2T, CTCF, CTDP1, CTDSP2, CTIF, CTNNB1, CTSB, CTSO, CTSZ, CTTN, CUX1, CX3CL1, CXCR4, CYB5D1, CYBC1, CYP11A1, CYP1B1, CYTH2, CYTH3, CYTH4, CYTIP, DAAM2, DAB2, DAB2IP, DACT1, DAG1, DAGLB, DAPK3, DBNDD2, DCAF5, DCAF8, DCHS1, DCLK2, DCUN1D4, DDI2, DDIT4, DDIT4L, DDR2, DDX17, DDX19A, DDX24, DDX3Y, DDX42, DDX54, DEAF1, DEDD, DEDD2, DENND1A, DENND2A, DENND5B, DENND6A, DEPDC5, DEPP1, DGCR2, DHCR24, DHRS3, DIAPH1, DIDO1, DIO3, DIP2A, DIPK2A, DIRAS3, DIS3L, DISP2, DKK3, DLG3, DLG5, DLGAP4, DMAP1, DMWD, DNAJA1, DNAJB1, DNAJB4, DNAJB5, DNAJC14, DNASE1, DOK4, DPY19L3, DPYSL3, DSP, DST, DSTYK, DTD2, DUSP1, DUSP3, DUSP6, DUSP7, DYNC1H1, DYNC1LI2, DYRK1A, DYRK2, DYRK3, E4F1, ECM2, EDEM3, EEF1E1, EEF2, EEPD1, EFHD2, EFNB2, EGFR, EGLN1, EGLN2, EGLN3, EGR1, EHBP1L1, EHD1, EHD2, EHD4, EID1, EIF4G1, EIF4G2, ELAC2, ELK3, ELL, ELOA, EMC1, EME2, EMG1, EMILIN1, EMILIN2, EMP2, EMSY, ENAH, ENDOD1, ENG, EP300, EP400, EPAS1, EPB41, EPDR1, EPG5, EPHA2, EPHB6, EPPK1, ERBB4, ERBIN, ERC1, ERCC1, ERCC4, ERCC5, ERF, ERG, ERP29, ERRFI1, ETS1, ETS2, ETV3, ETV6, EVA1B, EVC, EVI5L, EXOC3, EXOC7, EXOC8, EXOSC2, EXOSC4, EXOSC6, EXOSC7, EXT1, EXT2, F2R, FAAP100, FAAP20, FAM107B, FAM110B, FAM131A, FAM13A, FAM13B, FAM168A, FAM174B, FAM193B, FAM20B, FAM20C, FAM217B, FAM222B, FAM53B, FAM53C, FAM89B, FANCA, FARS2, FAT1, FAT3, FAT4, FBLN2, FBLN5, FBRS, FBXL14, FBXL15, FBXL19, FBXL3, FBXL7, FBXO16, FBXO31, FBXO32, FBXO38, FBXO41, FBXO42, FBXO46, FBXW7, FBXW8, FEM1B, FGD4, FGF14, FGFR2, FGL2, FHIP1B, FHIP2B, FHL3, FIBIN, FILIP1L, FKBP10, FKBP15, FKRP, FLAD1, FLCN, FLNA, FLT4, FMOD, FNBP1, FNIP2, FOS, FOSB, FOSL2, FOXC1, FOXK1, FOXK2, FOXN2, FOXN3, FOXO1, FOXO4, FOXP1, FOXS1, FPR1, FRAT1, FRAT2, FREM1, FRMD6, FRS2, FRYL, FSTL3, FTH1, FURIN, FUT4, FYTTD1, FZD1, FZD4, FZD6, FZD7, FZD8, FZR1, GAB1, GAB2, GABPB1, GADD45B, GADD45G, GAL3ST4, GALM, GALNS, GALNT15, GALNT17, GALNT2, GALNT5, GAMT, GAREM1, GAS1, GAS2L1, GASK1B, GATA6, GATAD2A, GATAD2B, GBA2, GBGT1, GCC1, GDE1, GDF10, GDF5, GDF6, GDF7, GFOD1, GGA3, GID8, GIGYF2, GIMAP1, GIMAP6, GINM1, GINS2, GJA1, GJA4, GJA5, GK5, GLDN, GLI2, GLIS2, GLT8D1, GLYR1, GMEB1, GMEB2, GMPPB, GNA11, GNA12, GNA13, GNG4, GOLGA3, GOLGB1, GOLPH3, GON4L, GPANK1, GPAT4, GPATCH2, GPATCH2L, GPATCH4, GPATCH8, GPC1, GPR107, GPR161, GPR162, GPR17, GPRASP1, GPRC5A, GPRC5B, GPRC5C, GPRIN3, GPX3, GRIK5, GRSF1, GRWD1, GSG1L, GSPT2, GUCD1, GYPC, H2AC21, H2AC6, H2AX, H2BC21, H6PD, HACL2, HAND2, HARS2, HCFC1, HCK, HDHD3, HDLBP, HDX, HEATR6, HECA, HECTD4, HEG1, HELZ2, HEMK1, HERC1, HERC2, HERPUD2, HEXIM1, HEYL, HGH1, HHIPL1, HIC1, HIC2, HIGD2A, HIPK1, HIPK2, HIVEP2, HLA-DQB1, HLCS, HLF, HLX, HMGCS1, HNRNPA0, HNRNPF, HNRNPH2, HNRNPU, HNRNPUL1, HNRNPUL2, HPS4, HPS6, HRAS, HRCT1, HRH1, HS3ST3B1, HSD17B8, HSPA12B, HSPA13, HSPA14, HSPA8, HSPB2, HSPG2, HTR7, HTRA1, HTRA3, HYAL2, ICAM1, ICE1, ICMT, IER2, IER3, IER5, IER5L, IFITM10, IFNAR1, IFNAR2, IFNGR2, IFT54, IGF1R, IGF2R, IGFBP3, IGFBP5, IGFN1, IGSF10, IGSF9B, IKBKB, IL10RA, IL16, IL17RA, IL4R, IL6R, IL6ST, IL7R, ILF3, IMP3, INAFM2, INF2, ING1, INHBA, INKA1, INKA2, INO80D, INPP1, INPP5F, INSR, INSYN1, INTS11, INTS5, IP6K1, IPO9, IQCJ-SCHIP1, IQSEC1, IRAG1, IRAK3, IRF2BP1, IRF2BP2, IRF2BPL, IRGQ, IRS1, IRS2, IRX3, ISLR, ISM1, ITGA11, ITGA3, ITGA5, ITGA8, ITPK1, ITPKB, ITPKC, ITPRIP, ITPRIPL2, JADE1, JADE2, JAG1, JARID2, JCAD, JDP2, JMJD1C, JMY, JOSD1, JPH2, JPT2, JRKL, JUN, JUNB, JUND, KANK1, KANSL1, KANSL3, KAT14, KAT5, KAT6A, KAT6B, KATNIP, KBTBD2, KCNA5, KCNC1, KCNC3, KCNE4, KCNK17, KCNK3, KCNK6, KCNK7, KCNMB1, KCTD10, KCTD11, KCTD12, KCTD18, KCTD2, KCTD7, KDM2A, KDM3A, KDM5B, KDM6B, KHNYN, KIAA0040, KIAA0930, KIAA1549, KIAA1614, KIAA1671, KIAA1755, KIAA1958, KIF13A, KIF16B, KIF5B, KIF7, KIRREL1, KLC1, KLF10, KLF13, KLF15, KLF16, KLF2, KLF4, KLF5, KLF6, KLF9, KLHL11, KLHL15, KLHL18, KLHL21, KLHL22, KLHL26, KLHL30, KLHL36, KLHL42, KLHL6, KLHL8, KMT2A, KMT2B, KMT2D, KMT2E, KMT5B, KNOP1, KRABD2, KRABD3, L3MBTL2, LAMB2, LAMC1, LAPTM4A, LARP1, LARP4B, LARP6, LARS1, LATS2, LCAT, LCMT2, LDB1, LDHA, LDLR, LDLRAD2, LDLRAD4, LEMD2, LEMD3, LENG9, LHFPL2, LHFPL6, LIF, LIFR, LIMD1, LIMK2, LITAF, LMOD1, LMTK1, LMTK2, LOC728743, LONP1, LONP2, LOXL1, LPAR2, LPCAT1, LPP, LRCH1, LRFN4, LRP10, LRP3, LRP6, LRPAP1, LRRC14, LRRC24, LRRC25, LRRC27, LRRC32, LRRC4B, LRRC61, LRRC8A, LRRC8B, LSG1, LSM10, LTBP1, LTBP2, LTBR, LURAP1L, LUZP1, LYNX1, LYSMD4, LZTR1, LZTS2, LZTS3, MACF1, MAF, MAFB, MAFK, MAGEH1, MAGI1, MAGI3, MAML2, MAML3, MAP1A, MAP1B, MAP1S, MAP3K10, MAP3K11, MAP3K13, MAP3K3, MAP4, MAP6D1, MAPK11, MAPK7, MARCHF9, MARK2, MARS2, MARVELD1, MAST2, MAST4, MAU2, MAVS, MBD3, MBD5, MBNL1, MBP, MBTPS1, MBTPS2, MCAT, MCL1, MCM3, MCU, MECP2, MED10, MED11, MED13, MED13L, MED26, MED28, MED7, MEF2C, MEGF6, MEGF8, MEPCE, MESD, METRNL, MEX3D, MFAP1, MFAP3L, MFHAS1, MFN2, MFRP, MGA, MGAT1, MGAT4B, MGRN1, MIB2, MICAL2, MICAL3, MID1IP1, MIDEAS, MIEF2, MIER1, MIMS1, MINDY1, MIOS, MKI67, MKNK2, MLH3, MLLT1, MLLT6, MMACHC, MMP11, MMP14, MMP16, MMP19, MMRN2, MMS19, MN1, MNMIP1, MOAP1, MOB3A, MOB3B, MOGS, MON1B, MPEG1, MPHOSPH8, MPRIP, MR1, MRFAP1L1, MRGPRF, MRM1, MROH7, MRPL14, MRPL17, MRPL27, MRPL57, MRPS27, MRTFA, MSANTD4, MSANTD7, MSC, MSL1, MSL2, MTCL2, MTERF4, MTHFR, MTHFSD, MTMR3, MTMR4, MTRES1, MTSS2, MTUS1, MTUS2, MUL1, MXD4, MYBBP1A, MYD88, MYH10, MYH11, MYH9, MYLK, MYO10, MYO15B, MYO18A, MYO18B, MYO1C, MYO1E, MYO9A, MYO9B, MYOCD, N4BP2L1, N4BP2L2, N4BP3, NAA30, NAA50, NAB2, NACAD, NACC1, NACC2, NAGLU, NAP1L5, NAV1, NAV2, NAXD, NCAM1, NCBP2AS2, NCBP3, NCKAP5L, NCLN, NCOA2, NCOA6, NCOR2, NDN, NDRG1, NDST1, NECAB2, NECAP2, NEDD9, NEK6, NEK9, NELFA, NEO1, NET1, NEU3, NF2, NFATC3, NFE2L1, NFE2L2, NFIA, NFIC, NFIL3, NFIX, NFX1, NGF, NGFR, NHERF2, NIBAN1, NIBAN2, NIN, NIPBL, NISCH, NKAPD1, NKD1, NLGN2, NLRC5, NLRP1, NLRX1, NOA1, NOD1, NOL8, NOL9, NOM1, NOP9, NOTCH1, NOTCH2, NPR1, NPR2, NPTX2, NR1D2, NR2F2, NR3C1, NR4A1, NR4A3, NR6A1, NRP1, NRP2, NRXN2, NSD1, NSMCE3, NSMF, NT5C3B, NT5DC3, NTMT1, NTN1, NTN3, NTRK3, NUAK1, NUCB1, NUDCD3, NUDT16, NUDT18, NUFIP2, NUMA1, NUMBL, NUP214, NUP62, NUPR1, NXPE3, NXPH3, NYNRIN, OAF, OBSCN, OBSL1, OCRL, OGA, OGFOD1, OGFOD3, OGFR, OGT, OLFML2A, OLFML2B, OMD, OPA3, OPRL1, OR6V1, ORAI2, ORAI3, ORC5, OS9, OSBP, OSBPL2, OSMR, OSR1, OTUD7B, OTULIN, OXLD1, P2RY11, P2RY2, P3H3, P3H4, P4HB, PABPC5, PADI2, PAF1, PAFAH2, PAG1, PAGR1, PALD1, PALM2AKAP2, PAPPA, PAQR7, PARD3B, PARD6G, PARP14, PARP9, PATZ1, PBXIP1, PCDH1, PCDH10, PCDH12, PCDH17, PCDH18, PCDH19, PCDH7, PCDHB13, PCDHB15, PCDHB16, PCDHB4, PCDHB5, PCDHB9, PCDHGB3, PCDHGB7, PCDHGC3, PCF11, PCGF2, PCMTD2, PCNT, PCNX3, PCYT2, PDCD6, PDCD6IP, PDCL, PDE3A, PDE4A, PDE4B, PDE4D, PDE5A, PDF, PDGFA, PDGFRA, PDIA4, PDLIM3, PDP1, PDP2, PDPR, PDS5A, PEA15, PEAK1, PELI2, PELI3, PELO, PELP1, PER1, PES1, PET100, PEX11B, PEX26, PEX6, PFKFB3, PGAM5, PGAP3, PGAP4, PGAP6, PGGHG, PGPEP1, PHAF1, PHF12, PHF13, PHF21A, PHF3, PHLDA3, PHLDB1, PHLDB2, PHLPP2, PHRF1, PHYHD1, PHYHIP, PHYKPL, PI4K2B, PI4KB, PIAS4, PICK1, PID1, PIEZO1, PIK3C2B, PIK3CA, PIK3CD, PIK3R1, PIK3R4, PIM3, PINK1, PIP4K2B, PIP5K1A, PIP5K1C, PISD, PITPNM2, PITX1, PKD1, PKD2, PKNOX2, PLA2G12A, PLA2G15, PLAGL1, PLCB3, PLCD3, PLCH2, PLD1, PLD4, PLEC, PLEKHA6, PLEKHF1, PLEKHG1, PLEKHG2, PLEKHG3, PLEKHH2, PLEKHH3, PLEKHM2, PLEKHO1, PLEKHO2, PLIN4, PLOD1, PLPP6, PLVAP, PLXDC2, PLXNA1, PLXNA2, PLXNA3, PLXNA4, PLXNB1, PLXNB2, PLXND1, PNMA1, PNMA8B, PNPLA2, POFUT4, POGK, POGZ, POLR1A, POLR1G, POLR2D, POLR3E, POLR3H, POMK, POMT2, POP5, PPARA, PPARD, PPARGC1B, PPIL2, PPIL3, PPM1B, PPM1H, PPP1CB, PPP1R14A, PPP1R15A, PPP1R15B, PPP1R18, PPP1R26, PPP1R37, PPP1R3B, PPP1R3C, PPP1R3D, PPP1R8, PPP1R9B, PPP6R1, PPRC1, PRDM16, PRDM4, PRELP, PRICKLE2, PRICKLE3, PRKAR1B, PRKD2, PRKG1, PRKRIP1, PRMT2IP, PRMT6, PRNP, PRPF31, PRPF4, PRPH2, PRR12, PRRC2A, PRRC2C, PRUNE2, PSEN1, PSMB4, PSMD4, PSMD7, PTAFR, PTCD1, PTGFRN, PTGIR, PTGIS, PTH1R, PTK2, PTMS, PTOV1, PTP4A2, PTPA, PTPN14, PTPN21, PTPRCAP, PTPRG, PTPRM, PTPRS, PTRH2, PTX3, PUF60, PURA, PUS3, PVR, PWWP2B, PWWP3A, PXDC1, PXDN, PXN, PYCR2, PYGO2, QRICH1, QSOX1, QSOX2, R3HCC1, RAB11FIP5, RAB21, RAB35, RAB3GAP1, RAB40C, RAB4B, RAB8B, RAB9B, RABGEF1, RACK1, RAD9A, RAD9B, RAF1, RAI1, RALA, RALGAPA2, RALGAPB, RALGDS, RAMP3, RANBP3, RAP2A, RAP2B, RAPGEF3, RAPH1, RARA, RASD2, RASEF, RASL12, RASSF8, RBBP4, RBM12, RBM12B, RBM15, RBM15B, RBM22, RBM33, RBM38, RBM43, RBM47, RBMS2, RBMS3, RBPMS, RBSN, RCAN1, RECQL4, REEP2, RELA, REPIN1, RERE, RESF1, REST, RETREG1, RETREG2, RETREG3, REV1, REXO1, RGMA, RGMB, RGS16, RGS2, RGS3, RHOB, RHOBTB2, RHOD, RHOG, RHOT2, RHOU, RIC1, RIC8A, RILPL1, RILPL2, RIMS1, RIMS3, RIN2, RIOX1, RLF, RNASE1, RNASEL, RND3, RNF103, RNF13, RNF145, RNF168, RNF19A, RNF19B, RNF213, RNF216, RNF24, RNF26, RNF41, RNPEPL1, ROCK1, ROR1, RP1L1, RPGR, RPL13, RPL15, RPL35, RPL36AL, RPP25L, RPRD2, RPS6KB2, RPTOR, RPUSD1, RRAD, RRAGA, RRBP1, RRN3, RRP1, RRS1, RSF1, RSPRY1, RTL10, RTL5, RTL6, RTL8A, RTL8C, RTN1, RTN4, RUNDC1, RUNX1T1, RUSC1, RUSC2, RWDD3, RXRA, S1PR3, SAC3D1, SACK1G, SACK1H, SACS, SALL2, SAMD4A, SAP130, SARS1, SASH1, SASH3, SCAF1, SCAF4, SCAF8, SCAND1, SCARA3, SCARA5, SCO1, SCO2, SCRT1, SCUBE1, SCUBE3, SCX, SDC3, SDF4, SDHAF1, SEC16A, SEC61A1, SEC62, SECISBP2L, SELENOO, SELENOP, SEMA3B, SEMA3C, SEMA3F, SEMA4A, SEMA4B, SEPTIN9, SERP1, SERPINA3, SERPINB6, SERPINE1, SERPINH1, SERTAD1, SERTAD2, SERTAD3, SESN1, SETBP1, SETD1B, SETD2, SETD5, SETD6, SETD7, SETDB1, SETX, SF3B3, SFRP5, SGK1, SGSH, SGSM1, SH2B1, SH3BP2, SH3BP4, SH3BP5L, SH3D19, SH3PXD2A, SH3RF1, SH3RF3, SH3TC1, SHANK3, SHB, SHOC2, SHOX2, SHPK, SHROOM3, SIAH1, SIAH2, SIK2, SIK3, SIL1, SIN3A, SIN3B, SIPA1, SIPA1L3, SIRAL2, SIRPA, SIX2, SIX4, SIX5, SKI, SKIL, SLAIN2, SLC10A3, SLC12A2, SLC12A7, SLC12A8, SLC15A3, SLC16A3, SLC1A4, SLC20A2, SLC24A3, SLC25A12, SLC25A29, SLC25A44, SLC25A6, SLC27A3, SLC2A1, SLC2A10, SLC30A4, SLC30A5, SLC35E1, SLC35E2B, SLC35F6, SLC37A4, SLC38A10, SLC39A14, SLC39A6, SLC39A7, SLC39A9, SLC3A2, SLC40A1, SLC41A2, SLC43A2, SLC44A1, SLC44A2, SLC5A3, SLC66A2, SLC7A1, SLC7A5, SLC7A8, SLC9A8, SLFN5, SLIT2, SLTM, SMAD3, SMAD6, SMAD7, SMAD9, SMCR8, SMG1, SMIM12, SMIM15, SMIM3, SMO, SMOC2, SMPD1, SMUG1, SNAPC4, SNED1, SNPH, SNRK, SNRNP35, SNRNP70, SNRPE, SNTA1, SNTB1, SNTB2, SNU13, SNX18, SNX19, SNX21, SNX22, SNX27, SNX29, SNX33, SOCS3, SOD3, SON, SORBS1, SOS2, SOWAHC, SOWAHD, SOX12, SOX13, SOX4, SOX8, SP1, SPARCL1, SPART, SPATA13, SPATA2L, SPEG, SPEN, SPG7, SPIN4, SPINT2, SPIRE1, SPOP, SPOUT1, SPP1, SPPL2B, SPPL3, SPR, SPRED1, SPRED2, SPRED3, SPRY1, SPRY2, SPRY4, SPSB1, SPSB2, SPTBN1, SPZ1, SQLE, SRBD1, SRC, SRCAP, SREK1, SRF, SRRM2, SRSF6, SRSF8, SRXN1, SSH2, SSTR5, ST3GAL1, ST3GAL2, ST6GAL1, ST6GALNAC4, STAC2, STAR, STARD10, STARD13, STARD9, STAT3, STAT6, STAU1, STC2, STEAP3, STEAP4, STIM1, STK24, STK32C, STK35, STON1, STON1-GTF2A1L, STRADA, STRIP1, STX6, STXBP1, STYXL2, SUFU, SUGP2, SULF1, SUMF2, SUOX, SURF4, SURF6, SUSD1, SUSD5, SUSD6, SYDE1, SYNC, SYNE1, SYNGAP1, SYNM, SYNPO, SYNPO2, SYNPO2L, SYVN1, SZRD1, SZT2, TAB1, TAB2, TACC2, TADA2B, TAF1C, TAF3, TAF5L, TAGAP, TANC2, TARDBP, TARS3, TAS1R3, TASOR2, TATDN2, TBC1D10B, TBC1D13, TBC1D16, TBC1D2, TBC1D9, TBCC, TBL1X, TBP, TBX18, TBX2, TBXA2R, TCAF1, TCEAL4, TCEAL8, TCF20, TCIM, TEAD1, TECPR2, TEF, TENM4, TENT2, TENT5A, TENT5B, TENT5C, TERF2, TESK1, TET2, TET3, TEX2, TFE3, TFPT, TGFB3, TGFBRAP1, TGOLN2, THAP11, THAP4, THAP7, THBD, THBS1, THOC2, THUMPD1, TIAM1, TIAM2, TICAM1, TIGD5, TIGD7, TIMP2, TIMP3, TINAGL1, TINCR, TIPARP, TIRAP, TJP1, TJP2, TLCD2, TLCD4-RWDD3, TLE3, TLN2, TLNRD1, TLR2, TLR4, TM9SF4, TMCC1, TMED2, TMED8, TMED9, TMEM11, TMEM115, TMEM119, TMEM121, TMEM127, TMEM140, TMEM160, TMEM169, TMEM186, TMEM192, TMEM200A, TMEM200B, TMEM203, TMEM204, TMEM234, TMEM242, TMEM250, TMEM255B, TMEM259, TMEM263, TMEM43, TMEM44, TMEM51, TMEM87A, TMOD1, TMX4, TNC, TNFAIP1, TNFAIP3, TNFRSF10B, TNFRSF11B, TNFRSF1A, TNFRSF1B, TNIP1, TNK1, TNK2, TNRC18, TNRC6A, TNRC6B, TNRC6C, TNS1, TNS2, TNS3, TNXB, TOB2, TOGARAM1, TOLLIP, TOM1, TOM1L2, TOMM34, TOP1, TOR1A, TOR1AIP1, TOR1AIP2, TOR1B, TOX2, TPBG, TPM1, TPPP, TRADD, TRAF1, TRAF3, TRAF3IP2, TRAF6, TRAK1, TRANK1, TRIB2, TRIM16, TRIM2, TRIM21, TRIM36, TRIM38, TRIM39, TRIM39-RPP21, TRIM44, TRIM47, TRIM52, TRIM56, TRIM8, TRIO, TRIP12, TRMO, TRMU, TRPS1, TRUB2, TSC1, TSC22D1, TSC22D2, TSC22D3, TSC22D4, TSFM, TSHZ1, TSLIG3A, TSPAN9, TSPYL1, TSPYL2, TSPYL4, TSPYL5, TSSC4, TSTD2, TTBK2, TTC28, TTL, TTLL11, TTLL3, TTPAL, TTYH3, TUBB6, TUBGCP6, TULP4, TUSC1, TUSC2, TXNDC15, TYK2, TYW2, U2AF2, UACA, UBA6, UBALD1, UBC, UBE2L6, UBE2O, UBE2QL1, UBE2R2, UBE2Z, UBL4A, UBN1, UBP1, UBTF, UBXN1, UBXN7, UGGT1, ULK1, UPF1, UQCC3, URB2, URGCP, URI1, USF1, USP22, USP24, USP31, USP35, USP4, USP42, USP47, USP53, USP54, UTP14C, UTP3, VAPA, VASN, VCAN, VCF1, VCP, VCPIP1, VEGFA, VEGFB, VEPH1, VPS18, VPS37B, VPS41, VPS9D1, VSIR, WAC, WAPL, WBP1L, WDR26, WDR33, WDR46, WDR55, WDR6, WDR73, WDR81, WDR90, WDR91, WHAMM, WIPI2, WNK1, WRNIP1, WSCD1, WSCD2, WTAP, WWP2, XPO1, XPO6, XRCC2, XYLT1, XYLT2, YAP1, YES1, YTHDC1, YTHDF1, YY2, ZACN, ZBED1, ZBED4, ZBTB1, ZBTB10, ZBTB16, ZBTB18, ZBTB20, ZBTB21, ZBTB22, ZBTB34, ZBTB35, ZBTB37, ZBTB38, ZBTB4, ZBTB42, ZBTB47, ZBTB48, ZBTB6, ZBTB7A, ZBTB7B, ZBTB7C, ZBTB9, ZC3H10, ZC3H12A, ZC3H12C, ZC3H13, ZC3H4, ZC3H7B, ZCCHC14, ZCCHC2, ZCCHC24, ZCCHC3, ZCCHC8, ZDHHC14, ZDHHC3, ZDHHC4, ZDHHC5, ZEB1, ZEB2, ZFHX3, ZFHX4, ZFP36, ZFP36L1, ZFP36L2, ZFP41, ZFP91, ZFPM2, ZFTA, ZFTRAF1, ZFYVE28, ZHX2, ZHX3, ZMIZ1, ZMIZ2, ZMYND8, ZNF121, ZNF133, ZNF134, ZNF136, ZNF142, ZNF148, ZNF212, ZNF263, ZNF275, ZNF276, ZNF281, ZNF282, ZNF296, ZNF316, ZNF317, ZNF318, ZNF35, ZNF362, ZNF384, ZNF394, ZNF395, ZNF407, ZNF445, ZNF462, ZNF469, ZNF48, ZNF496, ZNF497, ZNF503, ZNF516, ZNF526, ZNF544, ZNF548, ZNF574, ZNF579, ZNF592, ZNF605, ZNF608, ZNF609, ZNF615, ZNF618, ZNF621, ZNF622, ZNF623, ZNF625, ZNF629, ZNF638, ZNF641, ZNF646, ZNF653, ZNF662, ZNF687, ZNF7, ZNF70, ZNF700, ZNF703, ZNF704, ZNF71, ZNF724, ZNF740, ZNF761, ZNF786, ZNF827, ZNF83, ZNF830, ZNF845, ZNF853, ZNF865, ZNF875, ZNF891, ZNFX1, ZNRD2, ZSCAN18, ZSCAN20, ZSCAN25, ZSWIM1, ZSWIM6, ZSWIM9, ZZEF1
